Gene lists read by software from the paper's tables and supplementary files (Rummagene). Names were converted to human gene symbols, whatever the organism studied; row order is not kept.

Genes (14): CHEK1 EGFR ERBB2 GRB2 GSK3B IGF1R JAK2 KDR MAPK14 MDM2 MET MTOR PARP1 PIK3CA
Column: 41598_2025_3044_MOESM4_ESM.pdf-3-Target

Genes (14): ADK AMPD2 CNR1 CTSS CXCR3 DYRK1A ITGAL LRRK2 MAPK11 MMP13 PDE3B PPP1CC PYGL REN
Column: 41598_2025_3044_MOESM4_ESM.pdf-3-Target_1

Genes (22): CA9 CCR1 CDK7 CDK8 CDK9 FLT4 ITK JAK1 JAK3 NR3C1 NTRK1 PDGFRB PER2 PPP2CA PRKCB PTPN1 RET ROCK1 ROCK2 ROS1 SMO WNT3A
Column: 41598_2025_3044_MOESM4_ESM.pdf-4-KIT

Genes (21): ADAMTS4 ADAMTS5 CA1 CA12 CCNC CLK1 CLK2 CLK4 CNR2 CTSK CYP51A1 EPHB4 EPHX2 LIMK1 MAP3K14 P2RX3 PDE3A PFKFB3 SCD SORD TNKS2
Column: 41598_2025_3044_MOESM4_ESM.pdf-4-PRKCG

Paper: PMC12117046
